Gene lists read by software from the paper's tables and supplementary files (Rummagene). Names were converted to human gene symbols, whatever the organism studied; row order is not kept.

Genes (17): RPS25 FAU RPS17 RPS21 RPS26 RPS20 RPS18 RPS24 RPS16 RPS23 RPS13 RPS15 HTR1E RPS27 RPS28 RPS29 RPS19
Column: ADVS-11-2402050-s001.docx-2-Pages

Genes (5): ZMYND10 TBPL1 NR5A2 MLX NAA10
Column: ADVS-11-2402050-s001.docx-5-Ligands; ADVS-11-2402050-s001.docx-6-Ligands

Paper: PMC11336977
